Source: Rummagene, which extracts columns of genes from supplementary tables. Genes are given as human symbols even where the study used another organism, and not in the table's order.

Genes (959): MYBPC2, KDM4C, PRKAG2, SLC26A6, MCTP1, PALM2AKAP2, SLC38A1, PTPRN2, MAPK8, FAM221B, GLDC, ADCK5, PDE2A, KICS2, CCDC12, MUC6, KITLG, GTF3C1, HCFC2, DAW1, ANKH, NFE2L2, ADORA2B, DOCK8, CNBD1, ZDHHC11, GTF2IRD1, CELSR3, TMEM234, MMP26, LAMC2, LRRC55, OSBPL10, STXBP6, SOX5, PRKCZ, PKP4, ANKFN1, BRF1, GRAMD4, NPRL3, FBXL13, ZDHHC19, PEPD, YES1, SLC1A1, KDM2B, SPOCK1, TMBIM6, PLEC, MLPH, TP53BP1, VWF, POU2AF1, GK5, VARS2, EYS, FBH1, PDZD2, ZNRF4, ZNRF1, CPAMD8, GALNT9, CTNND2, CATSPERD, SRGAP3, NUAK2, CHST8, GATM, PCSK6, ZFPM2, PADI4, AOPEP, C3, TTC27, ASRGL1, KCNQ1, ENTREP3, PTEN, MGRN1, TXN, ASTN2, SLC9A1, LRRIQ4, GIT2, NSD3, XRN2, RALY, DNAJC21, FOXN3, CSMD2, KCNC1, STX8, LARGE2, KCNN1, ARFGEF3, SPOP, SLC35F4, ANO9, FBXO15, APC, LAIR2, AANAT, SPIRE1, RANBP10, TPH2, TMC6, BMP1, BDP1, ETNK1, TTC28, IDUA, RAB3GAP2, ANKRD55, KDM3B, ACTR3, PTPRN, BAZ2B, RPRD2, GRAMD1B, CSDC2, C2orf42, TBKBP1, CFAP52, MICU3, KIF13A, HMCN1, SLC52A1, ESR1, UBR2, TEAD2, CHPF, JARID2, TNRC18, NCAN, UGT2B7, PIK3CD, CLEC16A, H1-2, ABCB1, ANKRD36C, ERG, PRKAR2B, STUM, CTIF, LARP4, METTL3, TRRAP, ME3, PLPPR2, CERS4, MAFK, MTMR3, ITFG1, GCKR, ZNF675, KIFC3, FOXC1, TIMD4, SLC17A4, CAMSAP2, FAT3, FNIP1, EBNA1BP2, EPB41L4A, SLC29A1, MED16, SLC16A10, ZSWIM7, ITPK1, PKLR, DSCAML1, TAB2, DMRT1, DIS3L2, GLE1, NRG3, FBXO8, HIP1, TRAP1, RAB37, PDE3A, C1orf21, ADAMTS14, FOXQ1, MTOR, PTPRQ, TRAPPC11, SWT1, SDCCAG8, ROR2, DEAF1, H3C2, POLR1E, SGSM1, FBLIM1, SAT2, MYO5B, SLC9D1, UBE2Z, LASP1NB, TCF20, MARK4, EEF2, KNTC1, AXL, CD274, ZNF706, LMNB2, LONP1, TBC1D1, REEP1, RASSF1, KLK15, PPM1E, HS3ST3A1, DGKG, TRAIP, TMEM132D, ZNF385B, ADAMTS18, NAV1, GPR137B, EPS15, UHRF2, NLRP8, AHNAK, IL7R, DNAH8, EPC1, TECPR2, ASIC2, TRIM54, NLRP2, ARNT2, PPM1H, ADCK1, ABHD3, SAG, RNF144A, TNC, FCHSD2, AKAP6, AXDND1, DMGDH, KIAA1671, LRRFIP2, FANCA, TRAPPC12, H3C8, NRXN2, CAPZB, PHF21A, MED12L, NPAT, PROM1, HELZ, ULK4, TSNARE1, RYR2, SSBP4, CAP2, SKAP1, XKR6, PIDD1, TTF1, UBXN7, KIR2DS4, CKM, CIB4, LMNA, SYT12, IDO2, SMARCC1, RLF, GPR37L1, PTPRT, TATDN3, CABIN1, SLC25A17, CREBBP, WDPCP, TTYH1, DYNC2H1, URGCP, PRPF40B, CACNA2D2, RBM14-RBM4, POSTN, TBC1D7, HCN1, SMG1, RAD51B, GABRP, SLC27A6, SLC14A2, POLQ, HIPK3, KCNJ10, CDC42BPA, AKT2, XPR1, OR5V1, SLC27A1, DCPS, ROBO2, CDH4, MAP2K4, ADGRE3, ADGRA2, TPR, CHRM5, ERBB4, SETD5, MAN2B2, FBRS, AGO4, DNAH3, JAK3, POLR1A, PDE10A, CELF5, SYNC, GON4L, CEACAM20, MET, HNRNPC, DAPK2, KALRN, USP34, RABGAP1L, MITD1, TTLL11, METTL2B, GNAS, TMIGD3, LRMDA, SCAMP3, MAP2K2, RERE, EDC3, DDX27, TMEM161A, CTU2, PPFIA1, UGT2B17, CNBD2, PRDM16, NTN4, PLD3, AMPH, ZFP3, CLMB, TTC19, FGFR3, TSN, MAVS, DGKD, ATG16L1, TGFA, MXRA7, SLC1A6, GALNT10, CATSPERH, DOC2A, DLG2, SNRPA, MYO1F, RETREG1, PALB2, ACAT1, KCND3, PATZ1, EIF4A1, DOCK5, FAM171A1, ARMH3, MAST1, DNAH2, RIMS2, HUNK, SDK2, RNF135, ZFYVE1, TRAF7, SMOC2, APBB3, TAF4, LRPPRC, PIANP, GABRR3, AEBP2, CUL4A, CCDC88A, HNRNPUL1, TCF4, MARK2, NIBAN1, PSG8, BICRAL, LRAT, TESK2, PPARGC1B, PPP4R1, NCKAP5, RGS22, CD3G, LINGO2, FKBP15, KIF20B, SLC16A8, THOC3, PBX2, CTNNA1, ABL2, REV1, RGSL1, ARMC9, DGKA, ALKBH3, KCND2, TMC5, ANKRD24, LRIG1, GABPB2, CPNE4, KMT5B, TNR, SIPA1, SKIC8, ANKRD26, RREB1, TRIM66, CDK12, PNPLA2, AP5M1, NACA, SYMPK, DDX21, CDH22, POLN, CPS1, PPP2R1B, CPXM2, DHX9, NLRP14, NEK4, CNGA1, PTGIS, SHFL, AOAH, EMC3, LSM4, INPP5F, STAP2, VLDLR, MTNAP1, GAREM1, TESK1, PENK, ZNF541, IL32, KLF13, ANKS1B, PRKAA1, TENM2, BACH2, ADAMTS9, ENTPD5, SLC22A24, ATOSA, DLEC1, DLGAP1, RNF130, INTS1, CAPN15, VRK1, BTN3A2, FNDC3A, HTR3D, SHANK3, VIT, MSLN, PPFIA4, PREX2, FLT4, ADAMTS16, TAF1C, ELAVL1, PIK3CA, TP53, MED13, XAB2, TXNRD1, GLIS3, UBAP1, YWHAE, EPS8, CSMD1, WASF2, PDE4A, KPNA1, TRABD2B, ZNF565, OR4K14, CDH10, ACACA, KCNT1, ATPAF2, TMC2, ENGASE, C21orf58, GATD1, NWD1, SORCS2, DDX31, TMEM182, CRLF3, SLC24A2, KDELR3, HSD17B6, GATAD2B, PRIMA1, CARMIL2, CERK, TLN1, NOS1AP, PER2, DCAF1, USP24, ZNF175, PACSIN1, EIF4EBP2, JAK2, TRIOBP, PLCB1, PAX5, WDR46, DCAF10, MEGF6, USP14, KMT2C, NHSL1, BRCA2, RELN, KIF13B, VPS8, ZNHIT6, GLT8D2, CPNE8, RNF20, SLC39A11, OR10H5, EXOG, FAM186A, THSD7B, TRHDE, SEMA4B, PIEZO1, BTN2A1, PSMD8, ATP8A2, RFX3, PFKFB2, FIGNL1, AVEN, LAMA5, PTPRD, COG5, QSER1, CHCHD6, PADI3, FNBP1, MYO5A, NACC1, DCTN5, NUBPL, CA11, RUNX2, ZKSCAN5, LHFPL2, TPSD1, STK11, MTA3, CNTN5, JAG1, RIC8A, THOC6, NANOS3, ABCA3, SLC8A1, ANK1, CATSPERB, DMKN, PLEKHG5, CYSTM1, BRD4, NEURL1, PPP6R3, DENND1A, TNS4, ACOT7, DENND11, MATCAP2, FSD1, TTBK1, SLC2A3, ZFP30, SPIRE2, MLH1, EVL, DOCK9, PEX14, SLAMF1, LMX1A, UNC13A, SETD2, NHERF2, PLCE1, VTI1A, GUCY2C, AP1B1, LAMA1, SCN5A, FYCO1, GALNT7, ESCO2, PAN3, KANK1, FMN1, CCDC7, VOPP1, EXOC3, GRIP1, ANKRD62, IQSEC1, DENND2A, FREM1, LPIN1, CCDC124, IFT140, ZSCAN5B, CCND1, CEP350, KISS1R, KIF24, MOB3A, SRPK2, VKORC1, TBXA2R, CTNNB1, PPP2R3A, ALOXE3, CPA6, GMFG, PARP16, MSI2, FLI1, CCDC149, H2BC15, UBE2H, DDX52, RANBP6, CCDC33, TRIO, PGAP4, FOCAD, IL18RAP, SCAMP1, PFKM, TNNT1, CA10, CDK19, TOR1AIP2, CHAT, NELFA, BBS9, ZNF423, TMEM65, USF1, GGN, GOLPH3L, ATRNL1, CNGB1, ASPH, MYORG, NUP214, NCOA3, DSTYK, AKT1, DNHD1, PHKB, NRXN3, ELAPOR2, ADGRA3, FBXW7, NRTN, CMTM6, MADD, MYT1L, KIAA2012, ACP7, DMRT3, COL23A1, ZFHX3, SH3BP5, TULP4, AP2A2, LEMD3, PPP2R5E, IPO9, CCSER1, MARCHF4, IGDCC3, ADAMTS12, TMIGD1, ABCA13, PRKCQ, HSDL1, SIN3B, COPB1, CUL9, EXPH5, MTG2, ATR, SMG6, HSPA12B, NHLRC1, NF1, TBX5, STAG3, DNMT1, RXRA, C1orf198, ASGR2, ANKRD11, DDC, THAP8, DYNC1LI1, SUN5, KIAA1549, TMCC3, DPP10, UNKL, RLN2, GADL1, CCP110, FANCC, AUTS2, PPA2, SULT2A1, SIPA1L1, RYBP, PSMB4, MORC2, PBX3, WDR37, SIRPA, PDXDC1, CSMD3, ILF3, NCOA2, TARS1, PPP4C, CIAO3, CLPTM1L, PUM3, PTBP1, IP6K1, HRAS, FOXF2, ESS2, RGPD1, ZNF485, NFIX, CDH6, PGLYRP2, DOCK6, PRSS50, RD3, VCL, SPHKAP, STX18, NCLN, HSF2BP, CA12, GALNT18, CD96, AMZ1, IL27RA, TMEM108, ADRM1, SLC36A3, SPAG16, KRTAP9-2, SLC27A2, ANKRD36B, PTGFR, TLK2, LGR6, CDH12, NANOS2, RNF220, DHX38, HAUS5, STARD9, RAB11FIP4, RPUSD1, HSD3B1, RGL1, UBE2O, TIMP2, NAT10, TAOK1, SLC2A13, AFG2A, ANK2, PRR12, ACTN2, SMARCA2, FRYL, PPIL6, TDRD5, CLASP2, CNOT1, CDC34, ITGA9, SIGLEC8, RIGI, EPHA6, ATP11A, OXCT1, OLFM2, EFCAB8, XIRP2, YAP1, SMG5, ERN2, MAP3K13, KCNK3, PMPCA, TMPRSS2, YEATS2, ZFHX2, MERTK, KRAS, FBLN1, WDR7, RAB22A, SLC44A2, FNDC3B, SS18L1, RB1, NMU, TMTC4, RPH3A, PSKH1, SYNE1, SFI1, PRMT1, STK39, GCHFR, AOC3, KNL1, ZCWPW1, PGGHG, WDR18, FAM20C, ZNF804B, POU6F2, GNA14, IGSF8, ALK, ATL1, UBE2QL1, MSH2, RPAP1, DCDC1, RTN4RL1, PAK5, CNNM2, CYP4F22, BPIFB6, KAT2B, GAL, PTDSS2, FTO, FBXO46, FDXR, RAD1, DNM3, ADAT3, DSP, VAMP8, PRKD3, ICA1, EPHA3, ISM1, STXBP5L, UBR1, MYLK2, KHSRP, MAP4, SPATS2, SNX8, MDM4, SPMIP6, ADAMTS2, UNC5A, RIMBP2, PRAMEF6, MROH8, PPL, RUBCNL, CKAP5, DNAJC13, KAZN, PLA2G4C, ATF6, DNAH5, OGDH, RUNX1, ADAMTSL3, IFT172, KREMEN1, RFLNA, CUBN, MAML3, NLRC5, SCUBE3, KMT2D, CDYL, UBE4A, SMAP2, RUSF1, GRIN2A, ZNF16, ZNF667, DDR2, MED23, KPNB1, PLEKHG4B, PPIP5K1, CDHR5, POLH, NSFL1C, CD300H, FBXO47, CELF1, NTRK1, RBFOX2, CARD11, SH2D2A, FZR1, LCK, CFAP43, SHISAL1, FBXO42, CSF1R
Column: mmc2.xlsx-Tumor-Genecode_Comprehensive_Info

Genes (79): ACOT7, CAPZB, CEP350, GOLPH3L, EBNA1BP2, SCAMP3, TMIGD3, C1orf21, ST3GAL3, SV2A, LAMC2, CSMD2, DNM3, FBXO42, TOR1AIP2, DDR2, PRAMEF6, MEGF6, PLEKHG5, NOS1AP, ATF6, NTRK1, PADI3, SLC9A1, F11R, IGSF8, ZNHIT6, RNF220, SMG5, RABGAP1L, SYNC, USP24, TRIM46, SLAMF1, RPL22, WASF2, KCNJ10, LCK, SWT1, USF1, RERE, TESK2, PIK3CD, FBLIM1, SH2D2A, TPR, PKLR, HMCN1, TMEM234, PSMB4, KCND3, LMX1A, GATAD2B, DHX9, ABL2, PRKCZ, PEX14, LMNA, PRDM16, AXDND1, XPR1, HSD3B1, RGSL1, NIBAN1, RLF, RGL1, TNR, RPRD2, PADI4, TRABD2B, GON4L, AGO4, EPS15, PMVK, MTOR, GABPB2, ENTREP3, LACTBL1, TDRD5
Column: mmc2.xlsx-Tumor-RefSeq_Info

Paper: PMC11530920
